Gene lists read by software from the paper's tables and supplementary files (Rummagene). Names were converted to human gene symbols, whatever the organism studied; row order is not kept.

Genes (15): AKT1, BAD, BCL2A1, BCL2L1, BCL2L2, BIRC3, CD27, CFLAR, CIDEA, FASLG, NOL3, PYCARD, TNFRSF25, TNFSF10, TRAF4
Column: v1.xml-Table_2-Symbol

Paper: PMC4150740
